Paper: PMC12315868
Source: Rummagene, which extracts columns of genes from supplementary tables. Genes are given as human symbols even where the study used another organism, and not in the table's order.

Column: Supplemental_Materials.docx-8-Driver_PCG; Supplemental_Materials.pdf-8-Driver_PCG
Genes (9): GLDC, HPN, ITGB2, KANK2, KCTD7, KIF18B, MLXIP, RASSF7, ZNF652

Column: Supplemental_Data_S1.xlsx-Supplemental_Data_S1C-gene_name
Genes (554): A1CF, ABI1, ABL1, ABL2, ACKR3, ACVR1, ACVR2A, AFDN, AFF3, AFF4, AKT1, AKT2, AKT3, ALK, AMER1, APC, APOBEC3B, AR, ARAF, ARHGAP26, ARHGAP5, ARHGEF10, ARHGEF10L, ARHGEF12, ARID1A, ARID1B, ARID2, ARNT, ASXL1, ASXL2, ATF1, ATM, ATP1A1, ATP2B3, ATR, ATRX, AXIN1, AXIN2, B2M, BAP1, BARD1, BAX, BAZ1A, BCL10, BCL11A, BCL11B, BCL2, BCL2L12, BCL3, BCL6, BCL9, BCL9L, BCOR, BCORL1, BIRC3, BIRC6, BLM, BMPR1A, BRAF, BRCA1, BRCA2, BRD3, BRD4, BRIP1, BTG1, BTK, BUB1B, CACNA1D, CALR, CAMTA1, CARD11, CARS1, CASP3, CASP8, CASP9, CBFA2T3, CBFB, CBL, CBLB, CBLC, CCDC6, CCNB1IP1, CCNC, CCND1, CCND2, CCND3, CCNE1, CCR4, CCR7, CD274, CD28, CD74, CD79A, CD79B, CDC73, CDH1, CDH10, CDH11, CDH17, CDK12, CDK4, CDK6, CDKN1A, CDKN1B, CDKN2A, CDKN2C, CDX2, CEBPA, CHD2, CHD4, CHEK2, CHST11, CIC, CIITA, CLTC, CLTCL1, CNBP, CNOT3, CNTNAP2, CPEB3, CREB1, CREB3L1, CREB3L2, CREBBP, CRTC1, CSF1R, CSF3R, CSMD3, CTCF, CTNNA2, CTNNB1, CTNND2, CUL3, CUX1, CXCR4, CYLD, CYSLTR2, DAXX, DDB2, DDIT3, DDR2, DDX10, DDX3X, DDX5, DDX6, DEK, DGCR8, DICER1, DNM2, DNMT3A, DROSHA, EBF1, EED, EGFR, EIF3E, ELF3, ELF4, ELK4, ELL, EP300, EPAS1, EPS15, ERBB2, ERBB3, ERBB4, ERCC2, ERCC3, ERCC4, ERCC5, ERG, ESR1, ETNK1, ETV1, ETV4, ETV5, ETV6, EWSR1, EXT1, EXT2, EZH2, FANCA, FANCC, FANCD2, FANCE, FANCF, FANCG, FAS, FAT1, FAT4, FBLN2, FBXO11, FBXW7, FCGR2B, FCRL4, FEN1, FES, FEV, FGFR1, FGFR2, FGFR3, FGFR4, FH, FHIT, FLCN, FLI1, FLT3, FLT4, FOXA1, FOXL2, FOXO1, FOXO3, FOXO4, FOXP1, FOXR1, FSTL3, FUBP1, FUS, GATA1, GATA2, GATA3, GLI1, GNA11, GNAQ, GNAS, GPC3, GPC5, GRIN2A, GRM3, H3-3A, H3-3B, H3C2, HEY1, HIF1A, HIP1, HLF, HMGA1, HMGA2, HNF1A, HNRNPA2B1, HOXA11, HOXA13, HOXA9, HOXC11, HOXC13, HOXD11, HOXD13, HRAS, ID3, IDH1, IDH2, IGF2BP2, IKBKB, IL6ST, IL7R, IRF4, IRS4, JAK1, JAK2, JAK3, JUN, KAT6A, KAT6B, KAT7, KCNJ5, KDM5A, KDM5C, KDM6A, KDR, KEAP1, KIT, KLF4, KLF6, KMT2A, KMT2C, KMT2D, KNL1, KNSTRN, KRAS, LARP4B, LATS1, LATS2, LCK, LEF1, LEPROTL1, LMO1, LMO2, LPP, LRIG3, LRP1B, LYL1, LZTR1, MACC1, MAF, MAFB, MALT1, MAML2, MAP2K1, MAP2K2, MAP2K4, MAP3K1, MAP3K13, MAPK1, MAX, MDM2, MDM4, MECOM, MED12, MEN1, MET, MGMT, MITF, MLF1, MLH1, MLLT10, MN1, MPL, MRTFA, MSH2, MSH6, MSI2, MTCP1, MTOR, MUC16, MUC4, MUTYH, MYB, MYC, MYCL, MYCN, MYD88, MYH9, MYOD1, N4BP2, NAB2, NBN, NCOA2, NCOA4, NCOR1, NCOR2, NDRG1, NF1, NF2, NFATC2, NFE2L2, NFKB2, NFKBIE, NKX2-1, NOTCH1, NOTCH2, NPM1, NR4A3, NRAS, NRG1, NSD2, NSD3, NT5C2, NTHL1, NTRK1, NTRK3, NUP98, NUTM1, OLIG2, PABPC1, PALB2, PATZ1, PAX3, PAX5, PBRM1, PBX1, PDCD1LG2, PDGFB, PDGFRA, PDGFRB, PER1, PHF6, PHOX2B, PIK3CA, PIK3CB, PIK3R1, PIM1, PLAG1, PLCG1, PML, PMS2, POLD1, POLE, POLG, POLQ, POT1, POU2AF1, POU5F1, PPARG, PPM1D, PPP2R1A, PPP6C, PRDM1, PRDM16, PRDM2, PREX2, PRF1, PRKACA, PRKAR1A, PSIP1, PTCH1, PTEN, PTK6, PTPN11, PTPN13, PTPN6, PTPRB, PTPRC, PTPRD, PTPRK, PTPRT, QKI, RAC1, RAD17, RAD21, RAD51B, RAF1, RANBP2, RAP1GDS1, RARA, RB1, RBM10, RECQL4, REL, RET, RFWD3, RHOA, RHOH, RMI2, RNF43, ROBO2, ROS1, RPL10, RPL22, RPL5, RSPO2, RSPO3, RUNX1, RUNX1T1, SALL4, SBDS, SDHA, SDHAF2, SDHB, SDHC, SDHD, SET, SETBP1, SETD1B, SETD2, SETDB1, SF3B1, SFPQ, SFRP4, SGK1, SH2B3, SH3GL1, SIRPA, SIX1, SIX2, SKI, SLC34A2, SMAD2, SMAD3, SMAD4, SMARCA4, SMARCB1, SMARCD1, SMARCE1, SMC1A, SMO, SND1, SOCS1, SOX2, SOX21, SPEN, SPOP, SRC, SRSF2, SRSF3, SSX1, SSX2, SSX4, STAG1, STAG2, STAT3, STAT5B, STAT6, STIL, STK11, SUFU, SUZ12, SYK, TAF15, TAL1, TAL2, TBL1XR1, TBX3, TCF3, TCF7L2, TCL1A, TEC, TENT5C, TERT, TET1, TET2, TFE3, TFEB, TGFBR2, TLX1, TLX3, TMEM127, TNC, TNFAIP3, TNFRSF14, TNFRSF17, TP53, TP63, TPM3, TRAF7, TRIM24, TRIM27, TRIM33, TRRAP, TSC1, TSC2, TSHR, U2AF1, UBR5, USP44, USP6, USP8, VHL, WAS, WIF1, WNK2, WRN, WT1, WWTR1, XPA, XPC, XPO1, YWHAE, ZBTB16, ZEB1, ZFHX3, ZMYM3, ZNF331, ZNF521, ZNRF3, ZRSR2

Column: Supplemental_Data_S1.xlsx-Supplemental_Data_S1D-DCC
Genes (529): ABL1, ADCY1, ADCY2, ADCY3, ADCY4, ADCY5, ADCY6, ADCY7, ADCY8, ADCY9, AGT, AGTR1, AKT1, AKT2, AKT3, ALK, APAF1, APC, APC2, APPL1, AR, ARAF, ARHGEF1, ARHGEF11, ARHGEF12, ARNT, ARNT2, AXIN1, AXIN2, BAD, BAK1, BAX, BBC3, BCL2, BCL2L1, BCL2L11, BCR, BDKRB1, BDKRB2, BID, BIRC2, BIRC3, BIRC5, BIRC7, BMP2, BMP4, BRAF, BRCA2, CALM1, CALM2, CALM3, CALML3, CALML4, CALML5, CALML6, CAMK2A, CAMK2B, CAMK2D, CAMK2G, CASP3, CASP7, CASP8, CASP9, CBL, CCDC6, CCNA1, CCNA2, CCND1, CCND2, CCND3, CCNE1, CCNE2, CDC42, CDH1, CDK2, CDK4, CDK6, CDKN1A, CDKN1B, CDKN2A, CDKN2B, CEBPA, CHUK, CKS1B, CKS2, COL4A1, COL4A2, COL4A3, COL4A4, COL4A5, COL4A6, CREBBP, CRK, CRKL, CSF1R, CSF2RA, CSF2RB, CSF3R, CTBP1, CTBP2, CTNNA1, CTNNA2, CTNNA3, CTNNB1, CUL1, CUL2, CXCL12, CXCL8, CXCR4, CYCS, DAPK1, DAPK2, DAPK3, DDB2, DLL1, DLL3, DLL4, DVL1, DVL2, DVL3, E2F1, E2F2, E2F3, EDN1, EDNRA, EDNRB, EGF, EGFR, EGLN1, EGLN2, EGLN3, ELK1, ELOB, ELOC, EML4, EP300, EPAS1, EPO, EPOR, ERBB2, ESR1, ESR2, ETS1, F2, F2R, F2RL3, FADD, FAS, FASLG, FGF1, FGF10, FGF16, FGF17, FGF18, FGF19, FGF2, FGF20, FGF21, FGF22, FGF23, FGF3, FGF4, FGF5, FGF6, FGF7, FGF8, FGF9, FGFR1, FGFR2, FGFR3, FGFR4, FH, FLT3, FLT3LG, FLT4, FN1, FOS, FOXO1, FRAT1, FRAT2, FZD1, FZD10, FZD2, FZD3, FZD4, FZD5, FZD6, FZD7, FZD8, FZD9, GADD45A, GADD45B, GADD45G, GLI1, GLI2, GLI3, GNA11, GNA12, GNA13, GNAI1, GNAI2, GNAI3, GNAQ, GNAS, GNB1, GNB2, GNB3, GNB4, GNB5, GNG10, GNG11, GNG12, GNG13, GNG2, GNG3, GNG4, GNG5, GNG7, GNG8, GNGT1, GNGT2, GRB2, GSK3B, GSTA1, GSTA2, GSTA3, GSTA4, GSTA5, GSTM1, GSTM2, GSTM3, GSTM4, GSTM5, GSTO1, GSTO2, GSTP1, GSTT1, GSTT2, GSTT2B, HDAC1, HDAC2, HES1, HES5, HEY1, HEY2, HEYL, HGF, HHIP, HIF1A, HMOX1, HRAS, HSP90AA1, HSP90AB1, HSP90B1, IFNA1, IFNA10, IFNA13, IFNA14, IFNA16, IFNA17, IFNA2, IFNA21, IFNA4, IFNA5, IFNA6, IFNA7, IFNA8, IFNAR1, IFNAR2, IFNG, IFNGR1, IFNGR2, IGF1, IGF1R, IGF2, IKBKB, IKBKG, IL12A, IL12B, IL12RB1, IL12RB2, IL13, IL13RA1, IL15, IL15RA, IL2, IL23A, IL23R, IL2RA, IL2RB, IL2RG, IL3, IL3RA, IL4, IL4R, IL5, IL5RA, IL6, IL6R, IL6ST, IL7, IL7R, ITGA2, ITGA2B, ITGA3, ITGA6, ITGAV, ITGB1, JAG1, JAG2, JAK1, JAK2, JAK3, JUN, JUP, KEAP1, KIF7, KIT, KITLG, KLK3, KNG1, KRAS, LAMA1, LAMA2, LAMA3, LAMA4, LAMA5, LAMB1, LAMB2, LAMB3, LAMB4, LAMC1, LAMC2, LAMC3, LEF1, LPAR1, LPAR2, LPAR3, LPAR4, LPAR5, LPAR6, LRP5, LRP6, MAP2K1, MAP2K2, MAPK1, MAPK10, MAPK3, MAPK8, MAPK9, MAX, MDM2, MECOM, MET, MGST1, MGST2, MGST3, MITF, MLH1, MMP1, MMP2, MMP9, MSH2, MSH3, MSH6, MTOR, MYC, NCOA1, NCOA3, NCOA4, NFE2L2, NFKB1, NFKB2, NFKBIA, NKX3-1, NOS2, NOTCH1, NOTCH2, NOTCH3, NOTCH4, NQO1, NRAS, NTRK1, PAX8, PDGFA, PDGFB, PDGFRA, PDGFRB, PGF, PIK3CA, PIK3CB, PIK3CD, PIK3R1, PIK3R2, PIK3R3, PIM1, PIM2, PLCB1, PLCB2, PLCB3, PLCB4, PLCG1, PLCG2, PLD1, PLD2, PLEKHG5, PMAIP1, PML, POLK, PPARD, PPARG, PRKACA, PRKACB, PRKACG, PRKCA, PRKCB, PRKCG, PTCH1, PTCH2, PTEN, PTGER1, PTGER2, PTGER3, PTGER4, PTGS2, PTK2, RAC1, RAC2, RAC3, RAD51, RAF1, RALA, RALB, RALBP1, RALGDS, RARA, RARB, RASGRP1, RASGRP2, RASGRP3, RASGRP4, RASSF1, RASSF5, RB1, RBX1, RELA, RET, RHOA, ROCK1, ROCK2, RPS6KA5, RPS6KB1, RPS6KB2, RUNX1, RUNX1T1, RXRA, RXRB, RXRG, SHH, SKP1, SKP2, SLC2A1, SMAD2, SMAD3, SMAD4, SMO, SOS1, SOS2, SP1, SPI1, STAT1, STAT2, STAT3, STAT4, STAT5A, STAT5B, STAT6, STK4, SUFU, TCF7, TCF7L1, TCF7L2, TERT, TFG, TGFA, TGFB1, TGFB2, TGFB3, TGFBR1, TGFBR2, TP53, TPM3, TPR, TRAF1, TRAF2, TRAF3, TRAF4, TRAF5, TRAF6, TXNRD1, TXNRD2, TXNRD3, VEGFA, VEGFB, VEGFC, VEGFD, VHL, WNT1, WNT10A, WNT10B, WNT11, WNT16, WNT2, WNT2B, WNT3, WNT3A, WNT4, WNT5A, WNT5B, WNT6, WNT7A, WNT7B, WNT8A, WNT8B, WNT9A, WNT9B, XIAP, ZBTB16, ZBTB17

Column: Supplemental_Data_S1.xlsx-Supplemental_Data_S1E-BRAF
Genes (989): ABCB1, ABCC9, ABI1, ABTB3, ACADS, ACBD3, ACSBG2, ACSM2B, ACTR6, ADAMTS16, ADAMTS19, ADGRB1, ADGRB3, ADGRL2, ADGRL3, ADRA1B, AFF2, AHCYL2, AHR, AICDA, AK8, AKT1, ALDH1L2, ALDH8A1, ALK, AMPD1, ANAPC1, ANGPTL5, ANKDD1A, ANO1, ANO4, ANXA6, AP1G2, APPL2, AQP2, AR, ARF4, ARHGAP12, ARHGAP29, ARHGEF33, ARL15, ARVCF, ASAP1, ASB11, ASB2, ASB5, ASCC3, ASH1L, ASTN1, ATAD1, ATG16L1, ATP12A, ATP1A2, ATP1A4, ATP4A, ATP5F1B, ATP6V0A4, ATP9A, ATP9B, ATPSCKMT, ATRNL1, ATXN2, AVL9, AVPR1B, B3GALNT1, B3GALT2, BAMBI, BATF3, BAZ2B, BCL2, BCL2L11, BCL7A, BCLAF1, BEND5, BHLHE23, BIRC6, BLZF1, BMP5, BNC2, BORCS8-MEF2B, BRSK1, BRWD3, BTAF1, BTN3A2, BZW2, CACHD1, CACNA1D, CACNA1E, CACNA1H, CACNB2, CACNG3, CADPS, CAMK1, CAPN2, CAPN3, CAPN5, CAPRIN2, CAPSL, CARM1, CAST, CATSPERB, CBLL1, CBLN4, CCAR2, CCDC171, CCDC60, CCDC92, CCND3, CCNJ, CCT2, CD163, CD1A, CD226, CD5L, CD84, CDC7, CDC73, CDCA4, CDCA7L, CDH10, CDH11, CDH12, CDH2, CDH4, CDH7, CDKL3, CEACAM3, CEACAM5, CEP128, CEP135, CERS3, CFAP36, CHCHD4, CHD4, CHD9, CHERP, CHRD, CHRNA4, CHRNB2, CHST11, CIZ1, CKMT1A, CLCN1, CLDN10, CLEC18C, CLEC4C, CLEC4M, CLYBL, CMAS, CNBD1, CNOT1, CNPY1, CNTN5, CNTN6, COL11A1, COL12A1, COL14A1, COL1A2, COL21A1, COL22A1, COL3A1, COL4A1, COL5A1, COL5A2, COL9A1, COMMD4, COPB1, CORO2B, CPA6, CPB1, CPLX3, CPLX4, CPS1, CPSF6, CPXM2, CRIM1, CRISPLD1, CSMD1, CSMD3, CSNK1E, CSNK1G1, CTNNB1, CUL1, CUL3, CXCL5, CXXC5, DAAM1, DAO, DCC, DCHS1, DCLK1, DCN, DCT, DCX, DEFB114, DENND3, DENND4C, DGKI, DHCR7, DHTKD1, DHX36, DIAPH2, DICER1, DIRAS2, DKK2, DLG2, DMXL2, DNAH8, DNAJB5, DNAJC24, DOK5, DOK6, DPYD, DPYS, DRC4, DRP2, DSPP, DTX1, DUSP14, DYNC1I1, DYNC1LI2, DYRK1A, DYRK2, E2F1, EBPL, EEF1B2, EFNA4, EGFR, EID3, EIF1AX, EIF2S2, EIF4ENIF1, ELMO1, EML3, ENAH, ENOX1, ENOX2, EPHA3, EPHA4, EPHA5, EPHA6, EPHA7, EPHB1, EPX, ERAS, ERBB2, ERBB3, ERBB4, ERC2, ERCC3, ERO1B, ETV1, ETV6, EXOC1, EXOC3L2, EYA2, EYA4, EZH2, FAM180A, FAM184A, FAM8A1, FAT4, FBLN2, FBN2, FBXO22, FBXW11, FGB, FGD6, FGFR2, FGFR3, FHL3, FLRT2, FLT3, FMNL3, FN1, FNBP1L, FOXE3, FOXK1, FRMD7, FUBP3, FUT3, FZD6, G3BP2, GABRA1, GABRA2, GABRA3, GABRA4, GABRA5, GABRA6, GABRB1, GABRG1, GABRG2, GABRR2, GALNT17, GALNT7, GATA2, GBP5, GDF11, GEN1, GFER, GFI1B, GGA2, GGTLC1, GH2, GJA1, GJB3, GJC3, GK2, GLRA2, GLRA3, GNA13, GNA15, GNAS, GNG2, GNG3, GNG4, GOT2, GPATCH2, GPC6, GPM6A, GPR107, GPR141, GRIA2, GRIA3, GRID1, GRID2, GRIK3, GRK3, GRM1, GRM5, GRXCR1, GRXCR2, GSTO2, GTF2E1, GTF2I, GTPBP1, H2AC1, H2BC18, H3C2, HARS2, HAUS6, HBEGF, HBS1L, HCRTR2, HDAC3, HECTD1, HECW2, HESX1, HGF, HHIP, HK2, HLA-DRA, HLCS, HLF, HMBOX1, HMCN1, HOOK3, HPCAL4, HPRT1, HPS3, HPSE2, HRAS, HS3ST2, HS3ST5, HS3ST6, HTR1E, HTR3B, HTRA3, IDH1, IDH2, IFITM1, IFNA10, IFT172, IGF2BP1, IGSF1, IHO1, IKZF5, IL17B, IL21, IL36G, IL5RA, INHBA, INPP4A, INPP4B, INTS7, IQCF2, IREB2, IRF2, ITFG2, ITIH5, ITK, ITM2C, JAKMIP2, JAM2, JUN, KALRN, KAT2B, KAT8, KCMF1, KCNA10, KCND3, KCNIP2, KCNJ5, KCNMB2, KCNMB4, KCNN2, KCNQ2, KCNQ5, KCNS2, KCNV1, KCTD11, KCTD16, KIF16B, KIF1B, KIF20B, KIF23, KIF25, KIF5A, KIRREL1, KIT, KLF4, KLHL14, KLHL17, KLHL4, KLHL5, KLK2, KLK6, KLK8, KMT5B, KPNA1, KPNA4, KRAS, KRT13, KRT15, KRT84, KRTAP1-3, KRTAP12-4, KRTAP19-1, KRTAP20-2, KRTAP4-11, KRTAP4-5, KRTAP4-7, KRTAP5-5, LACTB, LAT2, LCE2D, LCN2, LCP1, LCTL, LELP1, LGALS3BP, LHCGR, LHFPL1, LIN9, LINGO2, LMBRD2, LNX2, LPA, LPAR1, LPAR4, LRBA, LRCH1, LRCH2, LRP12, LRP2, LRP6, LSM11, LUM, LY6D, LY96, LZTR1, MAGI2, MANSC1, MAP2K1, MAP2K7, MAP4K4, MAPK1, MAPK8, MAPK8IP2, MARCO, MARK3, MAX, MB21D2, MBOAT2, MCM7, MCUR1, MDGA1, MDGA2, MECOM, MED12, MEF2B, MEF2C, METTL14, METTL3, MFAP5, MFF, MFGE8, MGAT4C, MGAT5, MGST1, MIB1, MICU3, MIPEP, MLANA, MLEC, MLLT11, MMAA, MME, MMP10, MR1, MRPL32, MRPL49, MRS2, MS4A8, MSH3, MT1G, MTOR, MUC20, MYC, MYCN, MYD88, MYEF2, MYF5, MYF6, MYH10, MYH2, MYH6, MYO1D, MYO1E, MYO3A, MYOT, NAALADL2, NALCN, NAPSA, NAV3, NBPF1, NBPF10, NBPF9, NCAPH2, NCF1, NDFIP1, NDUFA8, NDUFA9, NDUFS5, NEDD9, NELL1, NELL2, NENF, NETO1, NFASC, NFE2L2, NFIA, NICN1, NIPA2, NIPSNAP2, NMD3, NNMT, NOL4, NR4A2, NRAP, NRAS, NRF1, NRG3, NRP2, NSFL1C, NSG2, NSMCE1, NT5C3A, NTN4, NTNG1, NUBP2, NUDT1, NUDT15, NUF2, NUFIP1, NUTM2F, OARD1, ODF4, OLFM3, ONECUT1, OOEP, OPRM1, OR2K2, OR4M2, OR52W1, OR5AC2, OR5I1, OR5M3, OR9A2, OSBPL6, OSTN, OTUD7A, OVOL2, OXCT2, OXR1, P2RY8, PALM2AKAP2, PAN3, PANK3, PAPSS1, PAX1, PAX3, PCBP1, PCBP4, PCCA, PCDH18, PCDH19, PCMTD1, PCNX1, PDE10A, PDE1B, PDE3B, PDE4C, PDE7B, PDGFRA, PDHA1, PDHA2, PDYN, PER1, PGAP2, PGM5, PGS1, PHF20L1, PHIP, PI3, PIK3CA, PIK3CB, PIK3R3, PIK3R5, PLAAT1, PLCG1, PLCH2, PLCL1, PLK2, PLN, PLXNA2, PLXNA4, PNOC, POGZ, POLDIP3, POLE, POLE2, POLM, POLR2A, POLR2B, POLR2C, POSTN, POTEG, POU4F2, POU4F3, PPFIA2, PPM1E, PPP1R12B, PPP1R9A, PPP2CB, PPP2R1A, PPP2R3B, PPP2R5C, PPP6C, PPT1, PPT2, PRAMEF11, PREX2, PRKAG3, PRKCI, PRPF8, PRPH2, PRRX1, PRSS35, PSMA3, PSMA7, PSMC3IP, PSMC4, PSMC5, PSMD6, PSPH, PTER, PTN, PTPDC1, PTPN11, PTPN3, PTPRA, PTPRF, PTPRM, PTPRU, PUM2, PURB, QTRT2, RAB13, RAB29, RAB3GAP1, RAB3IP, RAC1, RAF1, RALYL, RAP1B, RASGRF2, RASGRP3, RBBP7, RBL2, RBM15B, RBM39, RBM42, RBPJL, RCC1, RCOR2, RECQL, REG1A, RELN, REXO2, RGPD3, RGS22, RGS7, RHBDL3, RHOA, RIC8B, RIDA, RIMS1, RIMS2, RIMS3, RIT1, RNF141, RNF148, RNF2, RNF220, RNF5, ROBO2, RPIA, RPL39, RRAD, RRAS2, RSPO2, RSRC1, RSRC2, RTP1, RUNX1T1, RYR2, S100A8, SAMD14, SAMSN1, SAP30, SATB2, SAXO2, SBNO1, SCAF8, SCCPDH, SCN10A, SCN3A, SCN5A, SCUBE3, SDHA, SDK1, SEC63, SECISBP2L, SEL1L, SELP, SEMA3A, SEMG2, SETD4, SETDB1, SEZ6L, SF1, SF3B1, SFMBT2, SFRP4, SGCG, SGSM1, SH3BGRL2, SH3GL3, SH3GLB2, SHANK1, SHB, SHPRH, SIAH2, SIPA1L1, SIX6, SKAP2, SLAMF1, SLBP, SLC12A2, SLC25A13, SLC26A3, SLC30A9, SLC35G3, SLC49A4, SLC4A4, SLC5A8, SLC8A1, SLC9A9, SMAP1, SMARCA2, SMC1A, SMC4, SMG8, SMO, SMOC2, SNAP25, SNAP91, SNTG1, SOCS2, SOCS5, SORCS1, SORD, SOS1, SOX17, SOX5, SOX6, SPACA3, SPARC, SPATA17, SPATS2, SPDYE5, SPO11, SPOP, SPPL3, SPTA1, SRC, SRL, SRP19, SRP72, ST6GAL2, STAC, STAG1, STAT3, STIL, STK16, STK32B, STOML2, STRIP2, STX3, STXBP1, STXBP5, STXBP5L, STXBP6, SULT1C4, SUPT16H, SYNPO2L, SYPL2, TAF1, TAF1L, TAF4, TBC1D3, TBR1, TBX15, TBX18, TCAF2, TCEA2, TCF7, TCHP, TECTB, TEK, TEKTL1, TENM4, TENT5C, TENT5D, TES, TGFA, THRA, TINAG, TJP2, TKTL2, TLL1, TLL2, TLR9, TM2D3, TMEM106A, TMEM11, TMEM117, TMEM151B, TMEM38A, TMPRSS4, TMTC2, TMTC3, TNFRSF10C, TNFRSF19, TNFSF12, TNNI3K, TNRC6A, TOGARAM1, TOR1A, TOX, TPK1, TPST2, TRA2B, TRIM23, TRIM41, TRIM48, TRIM67, TRIO, TRIP13, TRPC4, TRPC5, TRPC6, TRPM7, TRPS1, TRPV5, TSC22D2, TUBA1B, TUBB8, TUSC3, TWF2, TXNL1, TXNRD1, U2AF1, UBE2QL1, UBL3, UBQLN2, UBR5, UGP2, UGT8, UPF2, USP25, USP32, UTP4, UVRAG, VANGL2, VAV1, VIM, VPS50, WBP4, WDR17, WDR7, WIPF1, WIPI1, WNT11, XKR6, XPOT, XPR1, XYLT1, YIPF4, ZBTB24, ZBTB37, ZBTB7A, ZBTB7C, ZEB1, ZFHX4, ZFP14, ZFP2, ZFR, ZIM3, ZKSCAN7, ZMPSTE24, ZMYM5, ZNF101, ZNF117, ZNF136, ZNF146, ZNF160, ZNF180, ZNF181, ZNF208, ZNF263, ZNF266, ZNF302, ZNF32, ZNF326, ZNF333, ZNF367, ZNF442, ZNF454, ZNF471, ZNF479, ZNF485, ZNF488, ZNF521, ZNF528, ZNF559, ZNF561, ZNF563, ZNF583, ZNF600, ZNF665, ZNF676, ZNF678, ZNF697, ZNF732, ZNF76, ZNF763, ZNF774, ZNF780A, ZNF799, ZNF823, ZNF836, ZNF844, ZNF845, ZNF878, ZNF91, ZNRF2, ZPBP

Column: Supplemental_Data_S1.xlsx-Supplemental_Data_S1F-TP53
Genes (976): AADACL3, AAMP, ABCA10, ABCA5, ABCB6, ABHD16A, ABL2, ABRAXAS1, ABTB3, ACADVL, ACBD4, ACIN1, ACOT4, ACSM3, ACSS3, ACVR1B, ACVR2A, ACY1, ADAM23, ADAM33, ADAMTS19, ADAMTS20, ADNP, ADNP2, ADPGK, AFDN, AFF4, AJUBA, AKIP1, AKR1C2, ALB, ALDOB, ALPL, AMBRA1, AMER1, AMOT, AMOTL1, AMY2A, ANAPC4, ANKIB1, ANKRD12, ANKRD44, ANKRD46, ANO3, ANXA7, AOAH, AP4E1, AP4M1, APC, APEX1, API5, APPBP2, AQP2, ARAF, ARAP2, ARAP3, ARFGAP3, ARHGAP12, ARHGAP26, ARHGAP27, ARHGAP33, ARHGAP35, ARHGAP5, ARHGEF25, ARHGEF6, ARID1A, ARID1B, ARID2, ARID4B, ARID5B, ARL6IP4, ARPP21, ARRDC3, ASH1L, ASXL1, ASXL2, ATAD2, ATF7IP, ATG14, ATG5, ATM, ATP11C, ATP8B4, ATR, ATRNL1, ATRX, AXIN1, B2M, B3GNT5, BABAM2, BAG6, BAP1, BAX, BAZ2B, BCL10, BCL7C, BCL9, BCOR, BCORL1, BICRA, BIN2, BIRC6, BLMH, BLTP3B, BMF, BMP5, BMPR2, BRCA1, BRCA2, BRCC3, BRD7, BRMS1, BRSK1, BRWD1, BRWD3, BTAF1, BTBD7, BTG3, C1QA, C2CD5, CABYR, CACNA1H, CACNB4, CACUL1, CAMTA2, CARMIL2, CASC3, CASK, CASP8, CASZ1, CBFB, CBLN3, CCAR1, CCAR2, CCBE1, CCDC120, CCDC15, CCDC171, CCDC18, CCDC30, CCDC38, CCDC39, CCDC88A, CCL8, CCND3, CCNQ, CCPG1, CD1D, CD300A, CD58, CDC25A, CDC27, CDC50A, CDC73, CDH1, CDH24, CDH7, CDK12, CDK17, CDKN1A, CDKN1B, CDKN2A, CDKN2C, CEBPA, CEL, CEP128, CEP162, CEP290, CERK, CERS3, CFAP47, CFAP70, CFHR4, CFI, CHD2, CHD3, CHD8, CHD9, CHPF2, CHRDL1, CIC, CLASP2, CLCN5, CLGN, CLSPN, CMAS, CMPK1, CMTR2, CNGA2, CNIH1, CNOT1, CNOT3, CNOT6, CNTLN, COL11A1, COL4A2, COL8A2, COL9A2, COPG2, COPS4, COQ9, CPB1, CPEB2, CPEB4, CR1, CREBBP, CRISPLD1, CSDE1, CSMD3, CSNK2A1, CTCF, CTCFL, CTDNEP1, CTH, CTNNA1, CTNND1, CTSF, CTSK, CUL1, CUL2, CUL3, CUX1, CYBRD1, CYLD, CYP8B1, DAAM1, DACH1, DALRD3, DAZAP1, DCHS1, DCT, DDO, DDX3X, DDX4, DDX5, DEFB113, DEFB115, DEFB123, DENND4A, DENND6A, DEPDC5, DHX15, DIP2C, DLG1, DMWD, DMXL2, DNAJB13, DNAJC1, DNAJC11, DNER, DNM1L, DNMT3A, DOCK11, DOCK6, DOP1A, DPY19L4, DST, DUSP16, DYNC1LI2, DYRK1A, E2F5, E2F8, EBF2, EEF1A1, EGFL6, EIF2AK3, EIF3J, EIF4ENIF1, EIF5A2, ELF1, ELF3, ELOA, EME1, EMG1, EML4, EML5, ENO2, EOMES, EP300, EPB41L4A, EPG5, EPHA2, EPHA5, ERBIN, ERO1B, ERRFI1, ESRP1, ETV3, EXO5, FAM135A, FAM153A, FAM222B, FAM53C, FANCM, FAS, FAT1, FBXL17, FBXL19, FBXL3, FBXO34, FBXW7, FEZ2, FGB, FGFBP1, FHIP1B, FIBP, FIP1L1, FN1, FN3KRP, FOSL2, FOXA1, FOXE3, FOXQ1, FSIP2, FUBP1, FUNDC1, FXR1, GALR3, GAPVD1, GATA3, GBE1, GCC2, GDPD3, GGCT, GGNBP2, GIGYF2, GJB1, GLT8D1, GNA13, GNB4, GNG2, GNPTAB, GOLIM4, GPATCH8, GPM6A, GPR137B, GPR141, GPR174, GPR88, GPRASP1, GPS2, GPSM2, GRPEL2, GRXCR1, GSE1, GSK3B, GTF3C6, GUSB, HAS2, HAUS8, HDAC2, HECA, HECTD1, HEPACAM, HEPACAM2, HERC1, HERC4, HGF, HIGD2A, HLA-A, HLA-B, HLA-DRB1, HMCN1, HNF1A, HNRNPD, HNRNPDL, HNRNPUL2, HOXD9, HPR, HPS1, HPSE2, HS6ST1, HSP90AB1, IAH1, ID3, IDH2, IFNGR1, IFNGR2, IGFN1, IGSF1, IK, IL25, IL32, ING1, ING5, INO80, INO80E, INPP4A, INPP4B, INPPL1, INTS13, INTS4, INTS8, IRF2, IRF2BP1, IRF2BP2, IRF6, ISY1, ITFG1, ITPR2, ITSN1, IVNS1ABP, IWS1, JAK1, JMJD1C, JOSD1, JUN, KANSL1, KANSL1L, KAT6A, KAT6B, KBTBD4, KBTBD7, KCNIP2, KCNIP4, KCNJ9, KCNT2, KDELR3, KDM3A, KDM3B, KDM5C, KDM6A, KEAP1, KHDC4, KHSRP, KIRREL1, KLHDC8B, KLHL8, KLRC2, KLRG1, KMT2A, KMT2B, KMT2C, KMT2D, KMT2E, KRT222, KRTAP19-2, KRTAP4-6, KRTAP9-8, LAMA2, LAMTOR4, LANCL3, LARP1, LARP4B, LARP7, LCE5A, LDB1, LEMD2, LETM2, LIMCH1, LIN28B, LMBRD2, LNX2, LONRF2, LPAR3, LRBA, LRFN4, LRIG3, LRPPRC, LUC7L2, LUC7L3, MAGED1, MAGEE2, MALT1, MANEA, MAP2K4, MAP3K1, MAP3K13, MAP3K4, MAP4K3, MAP4K4, MAP4K5, MAP7D1, MAP7D2, MARCKSL1, MARF1, MARK2, MAST2, MAZ, MBD1, MBD6, MBNL1, MCM7, MCPH1, MCRS1, MDFIC, MED1, MED23, MED6, MEDAG, MEF2B, MEN1, METTL1, MFAP1, MFRP, MFSD8, MGA, MGAT2, MGAT4C, MGAT5, MIB1, MICAL1, MICU3, MKI67, MKRN1, MLF1, MLH1, MLLT10, MMP10, MOAP1, MORC4, MPZ, MRPL24, MRPS31, MRTFA, MRTFB, MSH2, MSL3, MSX1, MTFR1L, MTO1, MTX1, MXRA8, MYB, MYBL1, MYCN, MYEF2, MYO1B, MYO6, NAA15, NAA25, NAMPT, NCAPH2, NCOA2, NCOR1, NCOR2, NDUFA8, NDUFC2, NECAB1, NEK9, NELL1, NELL2, NEUROD2, NEUROD6, NEXN, NF1, NF2, NFATC4, NFE2, NFE2L3, NFKB2, NIPA2, NIPBL, NIT1, NKAIN4, NKX6-1, NLRC5, NME5, NOTCH1, NOTCH2, NOTCH3, NPM1, NR3C1, NR6A1, NRBP2, NRIP1, NRK, NRP2, NRXN2, NSD1, NTRK2, NUCKS1, NUDT19, NUP205, NUP98, OBI1, OBSL1, OCIAD2, ODF1, OR2T35, OR4F5, OR7C1, P3H3, PABPC3, PADI2, PAFAH1B2, PAN3, PAQR3, PARD3B, PARP2, PAWR, PAX2, PBRM1, PCBP2, PCDH7, PCNX1, PDE6A, PDS5B, PEX1, PEX2, PHACTR4, PHC3, PHEX, PHF14, PHF20L1, PHF6, PHGDH, PIGB, PIGH, PIK3R1, PIK3R3, PIM2, PIP4P2, PKD2, PKN2, PKP4, PLA2G15, PLCB3, PLCL1, PLEKHA6, PLEKHM3, PLK1, PLK2, PNISR, POFUT4, POGLUT1, POGZ, POLA2, POLD3, POLDIP3, PPFIA4, PPM1D, PPP1R13B, PPP1R1B, PPP1R21, PPP1R3C, PPP1R3D, PPP3CC, PPP4R1, PPP6R1, PRB3, PRDM5, PRDX1, PRDX3, PRIM1, PRKAR1A, PRKCD, PRKCE, PRKRA, PRPF38B, PRPF40A, PRRC2C, PSCA, PSIP1, PSKH1, PSTPIP1, PTCH1, PTEN, PTN, PTPN12, PTPN3, PTPRK, PUS7, PXK, PXMP2, PYCARD, PYGO2, QSER1, R3HCC1L, RABL6, RAD21, RAD9B, RALGAPA1, RANBP3L, RAPGEF6, RASA1, RASA2, RASAL2, RASSF7, RAVER1, RB1, RBBP6, RBFOX2, RBM10, RBM15, RBM15B, RBM26, RBM27, RBM46, RBM47, RBM5, RBMX, RC3H2, RCOR1, RECK, RERE, RFX7, RGPD4, RGS12, RGS22, RHBDL3, RHOXF2, RIC3, RIC8B, RIMS1, RIMS2, RMDN3, RNASEH2B, RNF103, RNF111, RNF217, RNF43, RNMT, RPL18, RPL22, RPL5, RPS6KA3, RPS6KB1, RPTN, RSRC1, RTF1, RTF2, RTL6, RTN3, RTN4IP1, RUFY2, RUNDC1, RUNX1, RXRB, RXRG, SAMD4A, SAMHD1, SAV1, SBNO1, SCAF1, SCAF11, SCAF4, SCAF8, SCHIP1, SCRN3, SDC4, SEC22A, SEC63, SEL1L, SELP, SENP3, SENP6, SENP7, SENP8, SESTD1, SETD2, SETDB2, SF1, SFPQ, SGMS2, SH3PXD2A, SHANK1, SIK3, SIN3A, SLC10A3, SLC16A10, SLC23A2, SLC25A51, SLC26A7, SLC30A1, SLC35B2, SLC35F1, SLC4A4, SLC4A7, SLC6A14, SLC7A13, SLC9A1, SLC9A9, SLK, SLTM, SMAD2, SMAD4, SMAD7, SMARCA1, SMARCA4, SMARCB1, SMARCD2, SMC4, SMG1, SMURF2, SNAP29, SNAPC1, SNRPN, SOX21, SOX9, SP3, SPAG11A, SPAG4, SPATA17, SPATA6, SPCS1, SPEN, SPRED1, SPRED2, SPSB2, SPTAN1, SPTY2D1, SRPX2, SRSF1, SRSF11, ST8SIA6, STAG2, STAU2, STEAP1B, STIL, STIP1, STK11, STK38, STK4, STX5, STX7, STXBP2, SUCNR1, SUFU, SULT1C3, SUPT6H, SUZ12, SWAP70, SYCP2, TAB3, TACR1, TAF15, TAF1B, TAF3, TAFA1, TAOK1, TBC1D10C, TBC1D19, TBKBP1, TBL1XR1, TBR1, TBX3, TCERG1, TCF12, TCF4, TCF7L2, TEAD1, TENT2, TESMIN, TET2, TEX11, TEX26, TFAM, TFDP2, TFG, TGFBR2, TGIF1, THRAP3, THUMPD3, TIGD4, TIGD7, TINAG, TKTL1, TLCD3B, TLR9, TM9SF3, TMCO2, TMED10, TMEM121B, TMEM131, TMEM165, TMEM63A, TMEM70, TMPO, TMTC3, TNFRSF18, TNIK, TNPO1, TNRC18, TNRC6A, TNRC6B, TOB1, TOP1, TOP2B, TOR1AIP1, TP53BP1, TPX2, TRAF3, TRAPPC8, TRDN, TREH, TRIM59, TRIM72, TRIP12, TRIP13, TSC2, TSG101, TSGA10, TSPYL2, TTK, TTPAL, TTYH1, TYRP1, UBE2T, UBN2, UBR5, UBXN2B, UGT2A2, UNC13C, UNCX, UPF3B, USP15, USP26, USP28, USP29, USP6, USP9X, UTY, VAMP1, VEGFB, VHL, VPS13A, VSTM2A, WAC, WBP1, WDR33, WDR47, WHR1, WNT1, WNT16, WT1, WWC1, WWC2, WWP1, YBX2, YEATS4, YLPM1, YPEL2, YTHDC1, YWHAE, ZBTB11, ZBTB18, ZBTB20, ZBTB44, ZC3H13, ZC3H18, ZDHHC13, ZFHX3, ZFP36L1, ZFP36L2, ZFX, ZFY, ZFYVE9, ZMAT1, ZMYM2, ZMYM3, ZMYM4, ZMYM6, ZNF12, ZNF142, ZNF146, ZNF222, ZNF225, ZNF234, ZNF292, ZNF318, ZNF319, ZNF395, ZNF451, ZNF492, ZNF568, ZNF608, ZNF654, ZNF658, ZNF687, ZNF717, ZNF750, ZNF763, ZNF768, ZNRF3, ZSWIM8

Column: Supplemental_Data_S5.xlsx-Supplemental_Data_S5-gene_name
Genes (253): ABL1, ACKR3, AFDN, AFF3, AFF4, AKT3, APOBEC3B, ARHGAP5, ARHGEF10L, ARID1A, ARID1B, ARNT, ASXL1, ATM, ATR, ATRX, BAZ1A, BCL10, BCL11A, BCL11B, BCL2, BCL2L12, BCL3, BCL9L, BCOR, BIRC6, BLM, BMPR1A, BRAF, BRCA1, BTG1, CACNA1D, CAMTA1, CARD11, CASP9, CBFA2T3, CBLB, CBLC, CCND1, CCND2, CD274, CDH1, CDH11, CDK6, CDKN2A, CDX2, CEBPA, CHD2, CHST11, CIC, CIITA, CLTCL1, CNBP, CPEB3, CREB3L1, CREB3L2, CTNNA2, CTNND2, CXCR4, CYLD, DDR2, DDX6, DGCR8, DNM2, DNMT3A, EBF1, EGFR, ELF3, ELF4, EP300, EPAS1, ERBB3, ERBB4, ERCC3, ERG, ESR1, ETNK1, ETV5, EXT1, EZH2, FANCD2, FAS, FAT1, FAT4, FBLN2, FBXO11, FBXW7, FCGR2B, FGFR1, FGFR2, FGFR3, FLI1, FLT3, FOXO1, FOXO3, FOXP1, FSTL3, GATA2, GATA3, GLI1, GNAQ, GRM3, H3-3A, HEY1, HIF1A, HIP1, HLF, HMGA2, HNF1A, HOXA11, HOXA13, HOXA9, HOXC11, HOXC13, HOXD11, HOXD13, IDH2, IGF2BP2, IL6ST, KAT6B, KCNJ5, KDM6A, KDR, KLF4, KLF6, KMT2A, KMT2C, KMT2D, KNL1, LEF1, LMO1, LMO2, LPP, LRIG3, LRP1B, MACC1, MAF, MAFB, MALT1, MAML2, MAX, MDM2, MDM4, MECOM, MED12, MET, MGMT, MLF1, MLH1, MLLT10, MN1, MPL, MRTFA, MSI2, MUC4, MYB, MYH9, NCOA2, NCOR1, NF1, NFATC2, NKX2-1, NOTCH1, NSD2, NSD3, NTRK1, PAX3, PAX5, PBX1, PDCD1LG2, PDGFB, PDGFRB, PER1, PHF6, PLCG1, PML, POLD1, POLE, POLQ, POU2AF1, POU5F1, PPARG, PRDM16, PRDM2, PREX2, PTCH1, PTEN, PTPN13, PTPN6, PTPRB, PTPRD, QKI, RAD21, RARA, RBM10, RECQL4, REL, RFWD3, RHOH, RMI2, RNF43, ROBO2, RSPO3, RUNX1, SETBP1, SETD1B, SETD2, SETDB1, SFRP4, SGK1, SIRPA, SMAD3, SMAD4, SMO, SOX2, SRC, STAG2, STAT5B, STAT6, SUZ12, SYK, TBX3, TCF7L2, TEC, TERT, TET1, TET2, TFEB, TGFBR2, TLX1, TLX3, TNFAIP3, TNFRSF14, TP63, TRIM33, TSC2, TSHR, UBR5, USP44, USP6, VHL, WAS, WNK2, WRN, WT1, WWTR1, XPC, ZBTB16, ZEB1, ZMYM3, ZNF331, ZNF521, ZNRF3

Column: Supplemental_Data_S6.xlsx-Supplemental_Data_S6-gene_id; Supplemental_Data_S6.xlsx-Supplemental_Data_S6-gene_name
Genes (168): ABCB1, AFAP1, AHNAK, AJUBA, AKT1, AMBRA1, ANKIB1, APC, ARHGAP35, ASMT, ATRX, BAG6, BRCA1, BUD13, CALCOCO1, CCDC88A, CDC42EP1, CDH1, CEBPA, CENPB, CHD8, CNOT3, COL4A2, CRISPLD1, CSNK1E, CTCF, CTDNEP1, CUL1, CYLD, DDX3X, DIO3, DNAJC16, DPP7, EBPL, EIF2AK3, ELF3, EMG1, EPHA2, ERBB3, EXO5, EZH2, FBXO16, FGFR2, FHOD1, FOXC2, FZR1, GATA3, GJC2, GLDC, GNAL, GNG4, GPS2, GSE1, HLA-A, HLA-B, HMCN1, HPN, HRAS, IDH2, IL31RA, IL32, IMP3, IRF2, ITGB2, IWS1, JAKMIP2, JMJD1C, KANK2, KANSL1, KAT6B, KCNC3, KCTD7, KDM6A, KIF16B, KIF18B, KLHL5, KMT2A, KMT2D, KRT15, LHX8, LIN9, LUC7L3, MAPK1, MAPKAPK5, MBD6, MECOM, MED12, METTL23, MFAP5, MFGE8, MLXIP, MS4A8, MTOR, MYCBPAP, MYO6, MYOT, NAA25, NET1, NF1, NOTCH1, NOTCH2, NRG3, NSD1, NUTM2F, ORMDL1, P4HA3, PBX4, PCDHA5, PDE10A, PDP1, PGM5, PIK3R2, PLEKHA6, POLR1B, PPP3CA, PRKCI, PTCH1, PTEN, PTPRA, RASSF1, RASSF7, RBM39, REPS1, RNF103, RNF207, RNF43, RPL28, SESN3, SIAH2, SIN3A, SMARCA4, SMO, SOX21, SPAG1, SPEN, SPPL2B, STAT4, STK11, SUPT16H, TACR1, TAF1, TAGLN2, TARBP2, TBL1XR1, TBX18, TBX3, TGFBR2, TIGD5, TOP3B, TRAF2, TRAF3, TRIP12, TTN, UBE2I, WDR33, WSB1, WT1, XYLT1, ZC3H18, ZCCHC14, ZFP36L1, ZFP36L2, ZMYM3, ZNF292, ZNF652, ZNF785, ZNF846, ZNRF3

Column: Supplemental_Data_S7.xlsx-Supplemental_Data_S7-gene_id; Supplemental_Data_S7.xlsx-Supplemental_Data_S7-gene_name
Genes (201): ACADS, AGTPBP1, AJUBA, AMBRA1, ANO1, AQP2, ARHGAP35, ARHGEF33, ARID1A, ASXL1, ATAD2, ATP8B1, ATRX, BCOR, BNC2, BRAF, BRCA1, BRWD1, C10orf88, C2CD5, CACNG3, CASP8, CCAR1, CCDC38, CCDC73, CCDC88A, CDH1, CDKN2A, CEBPA, CHD2, CHD8, CIC, CLCN2, CNBD1, COL4A2, CR1, CRISPLD1, CSMD3, CTCF, CTDNEP1, CTNND2, CUL1, CUL2, CYLD, DACH1, DCLK1, DNAH11, DPYS, E2F8, EGFR, ELF3, EMG1, EP300, EPHA2, EPHA5, ERBB2, ERF, EXO5, EZH2, FAS, FER1L6, FGFR2, FLRT2, FMNL3, GATA3, GIGYF2, GNAS, GNG4, GOT2, GPATCH8, GPS2, GRXCR1, GTF2I, GTPBP1, HEPACAM2, HERC1, HLA-A, HLA-B, HLA-F, HLF, HRAS, HS6ST1, IGSF1, IHO1, INO80, IRF2, IWS1, JMJD1C, KANSL1, KANSL1L, KAT8, KCNQ5, KIF26A, KLHL5, KMT2A, KMT2B, KMT2C, KRT15, LARP4B, LARP7, LIN9, LPA, LRP12, LUC7L3, MAEA, MAP2K4, MAP2K7, MAPK1, MBOAT2, MDGA2, MECOM, MEDAG, MGA, MPDZ, MS4A8, MYC, MYH7B, MYO6, MYOT, NETO1, NF1, NLRC5, NOTCH1, NOTCH2, NRAP, NRAS, NRG3, NSD1, OSBPL6, PAN3, PCCA, PCF11, PDE7B, PGM5, PHEX, PIEZO2, PLEKHA6, POLR2A, PPM1G, PPP3CA, PPP6C, PRICKLE1, PRKCG, PRKCI, PRP4K, PSD, PTCH1, PTEN, PTOV1, RAC1, RB1, RBM10, RERE, RGPD3, RIT1, RNF217, SDAD1, SETD2, SF3B1, SH3TC2, SHANK1, SIN3A, SLC4A3, SLC5A9, SLC8A3, SMARCA4, SMARCAL1, SMO, SOX21, SPOP, SRCIN1, STAC2, STEEP1, TBL1XR1, TBX18, TET2, TGFBR2, THRAP3, TMEM63A, TNIK, TNNI3K, TNRC18, TP53, TRIP12, TRPC3, TUSC3, USP28, USP9X, VPS13A, WDR11, WDR33, WNK3, WT1, YJU2B, ZBTB20, ZC3H4, ZMYM4, ZNF432, ZNF492, ZNF676, ZNF844

Column: Supplemental_Data_S8.xlsx-Supplemental_Data_S8-gene_id; Supplemental_Data_S8.xlsx-Supplemental_Data_S8-gene_name
Genes (213): ABCA1, ABCB1, ABI3BP, ACADS, ACVR1B, ADAMTS16, ADAMTSL4, AJUBA, AKT1, ALPK2, AQP2, ARID1A, ARID1B, ASXL1, ATP13A4, BCOR, BIN2, BRCA1, C6, CAPRIN2, CARM1, CASP8, CCAR1, CDH1, CDKN2A, CEBPA, CEP290, CERK, CFAP251, CFHR4, CHD2, CHD8, CHST1, CIC, CLCA2, CNOT3, CNTNAP4, COL4A2, CPAMD8, CRISPLD1, CTCF, CTDNEP1, CUL1, CYLD, DACH1, DCHS1, DCHS2, DCT, DMBT1, DNAH5, DNAH8, DNAH9, DNMT3A, DOT1L, EBPL, EGFR, ELF3, EMG1, ENAH, EP300, EPHA2, EPHA5, EPHB1, ERBB3, EXO5, EZH2, FAM3C, FAS, FAT2, FGFR2, FN1, FNDC3A, FREM2, FRMD6, G3BP1, GAK, GATA3, GNAS, GNG4, GPS2, GRID1, GRK5, GRM1, GSE1, HDLBP, HECW1, HLA-A, HLA-B, HLF, HMCN1, HRAS, HRNR, HS6ST1, HYDIN, IDH1, IDH2, IHO1, IL32, INPPL1, IRF2, IRS1, ITPR3, IWS1, JAKMIP2, JMJD1C, JPH3, KALRN, KANSL1, KAT6A, KCNH8, KCNQ5, KDR, KLHL5, KLK8, KMT2A, KMT2B, KMT2D, LARP4B, LIN9, LRFN5, LTBP2, LUC7L3, LYST, LZTR1, MAP3K1, MAX, MBOAT2, MDGA2, MECOM, MFF, MROH2B, MUC5B, MYC, MYO15A, MYO1D, MYOM2, MYOT, NF1, NFE2L2, NOTCH1, NOTCH2, NRCAM, NRK, NSFL1C, PCDHB9, PCDHGA11, PDE7B, PGM5, PKHD1, PLCE1, PLEKHA6, PNPT1, PPP6R1, PTCH1, PTN, PTPN11, PTPRF, PTPRJ, PTPRT, RALGAPA1, RERE, RIT1, RP1L1, RYR1, SETD2, SIAH2, SIK2, SIN3A, SIRPB1, SLC4A4, SMAD2, SMARCA2, SMARCA4, SMO, SOX21, SPEG, SRRM2, STK11, SUN1, TBX18, TBX3, TBX5, TET1, TET2, TGFBR2, TLN1, TMTC1, TNRC6B, TNS1, TPTE, TRIP12, TRPM2, TXLNB, U2AF1, VAV1, VWA3B, WDR33, WDR72, WT1, XYLT1, ZC3H18, ZEB2, ZFP36L1, ZNF121, ZNF160, ZNF23, ZNF236, ZNF33A, ZNF423, ZNF521, ZNF665, ZNF844, ZNF91
